Paper: PMC10333709
Source: Rummagene, which extracts columns of genes from supplementary tables. Genes are given as human symbols even where the study used another organism, and not in the table's order.

Column: JEM_20221111_TableS3.xlsx-S3_CD14_DEG-Unnamed_7
Caption: further clustered CD14+ monocytes (cluster T4) resulting in five subclusters (Fig. 3 B and **Table S3**)  provides top DEGs in CD14+ subclusters  Click here for additional data file
Genes (102): GBP1 NAMPT VCAN CCL2 ISG15 CYP1B1 APOBEC3A EIF3M CTSB ABI3 S100A10 RETN ATP5MJ LDHA COXFA4L3 CST3 SPINT2 ANXA1 TIMP1 S100A6 SRGN COTL1 YWHAH MARCKS EVI2B HLA-DPB1 FABP5 YBX1 AP1S2 PABPC1 CCL3 LGALS2 S100A9 ACP5 HMGB2 C1orf162 HLA-DQB1 CD36 IFI6 GSN HLA-DRB5 SOD2 RGS2 CD63 CSTA CXCR4 HIF1A TSPO EIF3E AIF1 HSD17B11 LYZ SERPINB9 VAMP5 FOLR3 CRIP1 NPC2 SELL LY6E LITAF RBP7 CALM2 CCNI FTH1 GLUL CTSS TUBA1B S100A8 MNDA ALOX5AP HLA-DPA1 CCL4 ACTB CD74 CD9 PLBD1 LIPA HLA-DQA1 MARCKSL1 HLA-DQA2 SDS IL1B CD52 MS4A6A GPX4 CTSL FCN1 RNASET2 RPL17 HLA-DRA SAT1 IFITM3 ITM2B RPL36A MGST1 PLAC8 GPR183 PSME2 ZFP36L2 HLA-DRB1 S100A12 HLA-DMA

Column: JEM_20221111_TableS4.xlsx-S4_MPS_DEG-Table_S4_DEG_in_response_to_allergen_challenge_MPS_clusters
Caption: and T4.4, were significantly decreased in CD14+ monocytes (T4) of non-allergic subjects following challenge (**Table S4**)  provides top DEGs in MPS in response to allergen challenge  Click here for additional data file
Genes (32): RPL35 HSPA1B DUSP1 TYMP TPM4 RPL17 IL1B SRGN TPM3 AP1S2 CD1E EMP3 CD1B IFITM3 CDC42 CD1D PLAUR ALOX15 ANXA2 HSPA8 CKB MVP FTH1 IL4I1 ARF5 RPS29 CEBPB MX1 HSPA1A TIMP1 NR4A1 ISG15

Column: JEM_20221111_TableS2.xlsx-S2_MPS_clusters_Topgenes-Unnamed_7
Caption: and Fig. S1. Top differentially expressed genes (DEGs) of individual MPS clusters were identified (**Table S2**)  provides top DEGs in MPS clusters  Click here for additional data file
Genes (196): LYPD2 JCHAIN HLA-DQA1 CEBPB AXL CTSS CTSD PLD4 HLA-DMB SPINT2 HLA-DQA2 FGL2 ALDH2 HCK SERPINA1 KCNK6 AGTRAP VAMP5 CYB561A3 APP JUNB IGSF6 LMNA MT2A SEC61B CYB5R3 CLEC9A BLVRB NUP214 SAT1 ENHO HERPUD1 GSN C12orf75 SPIB MS4A6A CARD16 RUNX3 SPCS1 VCAN IL3RA IFITM1 CEBPD TMEM176B C1QB AIF1 HLA-DQB2 NDRG2 PILRA WDFY4 GMFG ALOX5AP MNDA LY6E BCL11A CD3D PPP1R14B UGCG S100A8 ASB2 LTB DNASE1L3 TGFBI HLA-E SERPINB9 CPNE3 PPT1 GZMB LGALS1 TXNIP DERL3 JUN HCST S100A4 IDO1 CTSH SPI1 S100A10 STXBP2 C1QA CSF1R LILRB2 CD36 ARHGDIB CALHM6 MZB1 ID2 MAFB AP1S2 IFITM3 PPA1 TSPO LGALS2 ITM2C CCND1 LSP1 ASGR1 IL32 SDCBP YWHAH FCGR3A TXN PPP1R14A C1orf54 RHOC RBP7 RGCC CD68 TUBA1B RAB32 TSPAN13 LST1 C1QC EEF1B2 FCN1 TCL1A PLP2 SHTN1 PTPN6 MS4A7 CTSB PTCRA SSR4 IRF8 SERPINF1 CD1C RGS1 NAAA LYZ SYNGR2 FCGR2B COXFA4L3 VIM RB1 PLAC8 STMN1 LITAF LRRC25 ANXA1 HLA-DQB1 CSF2RA SRP14 TACSTD2 LRRC26 NAP1L1 TCF4 CD63 LILRA4 PTGDS S100B TAP1 IRF7 CD14 IFITM2 CFD A2M POLR2L ATP6V1F HLA-DRB5 CLEC10A CSTA RGS10 PKIB SNX3 CCDC50 CADM1 ELOB TKT TNFRSF1B RAB7B S100A12 SCT CTSC CPVL CLIC3 ASAH1 ITM2B S100A9 AKR1B1 CD1E JAML ACP5 COTL1 SELENOS CCL5 FCER1A HLA-DMA MT-ND4L CSF3R EMP3 CD52 TAGLN2 S100A11 NCF1 FNBP1 BASP1

Column: JEM_20221111_TableS5.xlsx-S5_cDC2_sub-clusters_DEG-Unnamed_7
Caption: related to cell activation, defense response, and antigen processing and presentation (Fig. S4 and **Table S5**)  provides top DEGs in cDC2 subclusters  Click here for additional data file
Genes (241): CEBPD GAPDH BASP1 DUT TSPO FCER1G CALM2 MAFB SAMHD1 HLA-DRB1 HSPA6 COTL1 FPR3 IFITM3 CD2 PPP1R14A MARCKSL1 HLA-DPB1 APP VASP TSPAN13 HERPUD1 LYZ ATF5 HLA-DRA CSF2RB CCL17 SEPTIN6 MARCKS SEPTIN9 PTMS PRDX5 LAMP1 CAPN2 TKT CRIP1 SMCO4 IL7R CCL3 HSPA1B MCM7 MZT2A ARPC1B PLP2 C1orf162 NME2 PKIB FOS ID2 ITM2C IL3RA PTPRE IRF8 EIF3E PLAUR JUNB AXL CXCR3 RANBP1 HMGB2 MT-CO3 STMN1 RUNX3 LGALS1 TNFAIP2 S100A11 LDHB SERPINB1 CCR6 LY86 TMEM97 SPINT2 TXNIP TK1 GPX4 TPM2 UGCG CD1C ANXA2 RAN LAMP3 ZFP36 CCR7 CD52 TYMS SUSD3 ITM2B TCF4 FCER1A MMP12 RAB9A ALOX5AP ASB2 GADD45B CTSS FCN1 SAMSN1 LGMN CLEC7A CSTA TYMP UBE2C IL22RA2 SLC16A3 S100B CTSB CKLF TIMP1 AIF1 EBI3 H2AZ1 PABPC1 SUSD1 S100A4 CTSH HMGN2 PNRC1 CCND3 PLAC8 LAD1 BIRC3 HLA-DQB2 ACTG1 AP1S2 SOX4 RGS1 FPR1 HSPA1A ALOX15 FTL GMFG ITGB7 CAMP CLEC10A C12orf75 IGF1 CD14 CD63 LTB NPC2 HLA-DPA1 COXFA4L3 CLIC3 CCL19 LILRA4 IER2 S100A6 CD37 LGALS3 TRAF1 FOSB CD1B HLA-DQA2 GSN EEF2 CARD16 TMEM176B SERPINF1 H4C3 LIMS1 CD207 ANXA1 CA2 CFP LITAF CD1E RPS27L KCNMB1 STATH CDKN1A PCLAF CSF2RA LDHA CKS1B CD1A PIGR CD83 JCHAIN DUSP5 EMP3 TXN CASP1 CST7 PPA1 HIC1 RGS2 MNDA MEF2C ANP32B TNNI2 GZMB PTGDS FSCN1 IL4I1 AHNAK FCGR2B HLA-DQB1 SLC25A6 CCL22 HAMP DUSP1 CST3 HLA-DRB5 BCL2A1 FABP5 ICAM3 RASSF4 ITGAX PCNA JUN TUBB PIK3R6 HLA-DQA1 CDH17 S100A9 BTG1 SGK1 CXCR4 PLAAT3 GPR82 TMEM14C TMSB4X VSIG4 SERPINB9 GLRX TLR10 YWHAH HMGB1 S100A10 SELENOH S100A8 SELL G0S2 NUSAP1 CD40 RNASE6 NR4A2 CYB561A3 TMEM176A ACP5 CORO1A
